Paper: PMC3893106
Source: Rummagene, which extracts columns of genes from supplementary tables. Genes are given as human symbols even where the study used another organism, and not in the table's order.

Column: v1.xml--Gene_Symbol
Genes (360): ABCB1, ABCC5, ABCG2, ACP3, ADAMTS13, ADCYAP1, ADH5, AIFM1, AKR1C1, AKT1, ALDH3A1, ALOX12, ALOX15, ALOX15B, ALOX5, AMACR, ANP32D, APEH, APOE, AR, AREG, ASCL1, ATAD2, ATF2, AVP, BAX, BCL2, BCL2L1, BIRC2, BIRC3, BMP2, BMP5, BPIFA1, BTG2, CACNA2D2, CADM1, CARM1, CASP3, CASP5, CASP8, CASP9, CAV1, CCDC34, CCN1, CCNB1, CCND1, CCND2, CD34, CD44, CD82, CD9, CDC25A, CDH1, CDH13, CDKN1A, CDKN1B, CDKN2A, CDKN2B, CEACAM5, CFLAR, CHEK2, CHFR, CHGA, CLU, COX17, CPA4, CPB2, CSAD, CSF2, CSMD1, CSRP2, CTAG1B, CTAG2, CTNNB1, CTSB, CTSL, CXCL12, CXCL8, CXCR4, CYB561D2, CYP1A1, CYP27B1, CYP2A13, CYP2C9, CYP3A4, DAB2IP, DDIT3, DIABLO, DLC1, DMBT1, DMP1, DPP4, EEF1A1, EGFR, EIF3H, ELAC2, ELAVL4, ENG, ENO2, EPB41L3, EPHA2, EPHX1, ERBB2, ERBB3, ERCC2, ESR1, ESR2, EZH2, FAS, FASLG, FASN, FEN1, FGF1, FGF2, FGF8, FHIT, FLT1, FLT4, FOLH1, FXYD3, GAGE1, GAGE12I, GAGE2C, GAGE2E, GAGE4, GAGE5, GAGE6, GAGE7, GAPDH, GDF15, GHRH, GHRHR, GJA1, GJB1, GRN, GRP, GRPR, GSK3B, GSTM1, GSTP1, GSTT1, HGF, HIF1A, HIP1, HOXC8, HPN, HPSE, HYAL1, HYAL2, HYAL3, ID1, IFRD2, IGF1, IGF2, IGFBP1, IGFBP2, IGFBP3, IGFBP7, IL10, IL10RA, IL1B, IL6, ING1, ITGA3, ITGA6, ITGA9, ITGAV, ITGB3, ITGB4, JUND, JUP, KIT, KLF6, KLK10, KLK11, KLK13, KLK14, KLK15, KLK2, KLK3, KLK4, KRAS, KRT8, LATS2, LEP, LGALS3, LGALS3BP, LIMK1, LRP1B, LSM1, MAGEC2, MAP2K5, MAP3K1, MAPK1, MAPK8, MARCKSL1, MAX, MCAM, MED10, MED15, MET, MGMT, MIF, MMP14, MMP2, MMP26, MMP9, MPO, MSH2, MSR1, MT3, MTA1, MUC16, MVP, MYC, MYCL, MYO18B, NAT2, NBN, NBPF3, NCOA3, NCOA4, NCOR2, NFKB1, NKX2-1, NKX3-1, NME1, NOL11, NOS3, NPRL2, NQO1, NRP1, NUDC, OGG1, OPRM1, OR51E2, PAGE1, PARP1, PAWR, PCLAF, PDLIM5, PDZD2, PIM1, PKM, PLAU, PLAUR, PLK1, PMEPA1, PNN, PPARG, PPFIA2, PRDX1, PRKCA, PRKCE, PRKD1, PROS1, PSCA, PTEN, PTGER1, PTGS2, PTHLH, PYCARD, RAD1, RALBP1, RAPGEF1, RARB, RARRES1, RASSF1, RB1, RBL2, RBM6, RCBTB2, REPS2, REST, RET, RHOA, RNASEL, RNF14, RORA, RRM1, RSL1D1, RXRA, SCGB3A1, SDC1, SEMA3B, SEMA3F, SEMG1, SERPINB5, SFN, SFRP4, SFTPB, SFTPD, SINHCAF, SKP2, SLC30A4, SLC43A1, SLIT2, SLPI, SMAD2, SMAD4, SMARCA4, SOCS3, SPARC, SPDEF, SPON2, SRD5A1, SRD5A2, SREBF1, SREBF2, SSTR1, SSTR2, SSTR3, ST7, STAT3, STEAP1, STEAP2, SULT2B1, TAP1, TERT, TEX10, TGFB1, TGFB1I1, TGFBI, THPO, TIMP1, TIMP2, TMBIM6, TMED8, TMEM115, TMPRSS2, TNC, TNFRSF11B, TNFSF10, TOP1, TOP2A, TP53, TP63, TPGS2, TPTE2, TPX2, TRIM68, TRPS1, TRPV6, TSPYL2, TUBB2A, TUSC1, TXN, TYMS, UBA7, VDR, VEGFA, VEGFC, VIM, WEE1, WFDC1, XIAP, XRCC1, ZBTB1, ZMYND10, ZNF185
